Paper: PMC10759635
Gene lists read by software from the paper's tables and supplementary files (Rummagene). Names were converted to human gene symbols, whatever the organism studied; row order is not kept.

Column: 40478_2023_Article_1699.nxml--Genes
Caption: based on previously published reactivity markers is much lower in cortical ACSA2+ astrocytes (Table **5**)  GO-Terms and associated transcripts differentially expressed in cortical astrocytes of MBP29-hα-syn miceFSCN1ADAMTS4, CELA1, OLFML3LCN2ASPG, BCAT1, CTPS, PDE3B, UCK2KLHDC8A, TMEM74MTHFD2GAP43SERPINA3NIL6RAGFAPNT5E
Genes (7): NT5E, LCN2, IL6R, MTHFD2, GFAP, GAP43, FSCN1

Column: 40478_2023_1699_MOESM1_ESM.docx-0-Gene
Caption: Immunohistochemistry on formalin-fixed and paraffin-embedded tissue was performed following a previously published protocol [3**1**]  Additional file 1: List of primers used for qPCR
Genes (6): YWHAZ, GFAP, SLC1A2, SLC1A3, C3, IL6
